Paper: PMC8171121
Gene lists read by software from the paper's tables and supplementary files (Rummagene). Names were converted to human gene symbols, whatever the organism studied; row order is not kept.

Column: Data_Sheet_1.docx-2-Gene_ID; Data_Sheet_1.docx-2-Gene_Symbol
Caption: KEGG pathways of DE mRNAs are shown in Figure 3D and Supplementary Tables 6, **7**  Enriched pathways of KEGG analysis in down-regulated DE mRNAs  Click here for additional data file
Genes (17): USH1C NAMPT DEFA4 TAFA2 OR7A5 CAMTA2 LCE3E OR51E1 NFRKB LTF PON1 PCLO TMEM252 CCDC27 EDC4 ABLIM2 BTN3A2

Column: fnagi-13-665935.nxml--Nearby_Gene_Symbol
Caption: mRNAs from 130 DE lncRNAs were selected to construct the network (Figure 7A and **Table 3**)  Detail information of Top 20 up-regulated and down-regulated DE lncRNAs and their nearby genesGABRB1PRRC2BFAM9BMARC2GBX1IQCA1LCOMMD3CHCHD10MAPK15KLF7ANO7SYT7VPS37CXRCC4JUNSPDYE1FLOT1MDC1CATG0000 0032667.1PCYT2GNG8NSD3EPN2
Genes (22): NSD3 FAM9B ANO7 SPDYE1 XRCC4 FLOT1 VPS37C COMMD3 JUN MAPK15 PRRC2B MDC1 EPN2 DRC11L MTARC2 KLF7 PCYT2 GNG8 GABRB1 SYT7 CHCHD10 GBX1
